Source: Rummagene, which extracts columns of genes from supplementary tables. Genes are given as human symbols even where the study used another organism, and not in the table's order.

Genes (5): RPL21, RPL22, RPL23, RPL24, RPL26
Column: SC-015-D4SC03647F-s004.pdf-22-

Paper: PMC11352728
